Gene lists read by software from the paper's tables and supplementary files (Rummagene). Names were converted to human gene symbols, whatever the organism studied; row order is not kept.

Genes (20): KCNH5, WWOX, PYCARD, MGMT, STK11, POPDC1, MTHFR, KISS1, MYO18B, RB1, TP53, RASSF1, PTEN, TBXT, FHIT, SOCS3, RARB, CDKN2A, ING1, DAPK1
Column: CG-10-336.nxml--TSGs
Caption: **1**  TSGs that are Commonly Methylated in Lung CancerBRACA1BVESCaspase-8CDH1(E-cadhein)CDH13(H-cadhein)CDKN2A(p14)DAPK1Estrogen receptorFHIThsRBCING1KCNH5KISS1MGMTMTHFRMYO18BP16P15/INK4bP53PTENRARBRASSF1ARBRUNXSOCS-3SOCS-7STK11WWOXTMS1T(brachyury homologue)

Paper: PMC2729998
